Paper: PMC8459157
Gene lists read by software from the paper's tables and supplementary files (Rummagene). Names were converted to human gene symbols, whatever the organism studied; row order is not kept.

Column: main.nxml--Sample_code
Caption: stored strains of Lactobacilli were refreshed and revived onto MRS media for fermentation activity (**Table 1**)  Description of Lactobacilli isolates used for stabilization of rice bran oil obtained from fermented foodsS1S2S3S4S5S6S7S8S9S10S11S12S13S14S15S16S17S18S19S20S21S22S23S24S25
Genes (13): RPS19 RPS21 RPS13 PSMD1 RPS25 RPS16 RPS20 RPS17 RPS23 RPS15 RPS18 RPS5 RPS24
